Paper: PMC8549032 (part 3 of 3)
Source: Rummagene, which extracts columns of genes from supplementary tables. Genes are given as human symbols even where the study used another organism, and not in the table's order.

Column: BPA-31-e12996-s004.xlsx-Diff_proteins_MA__NFT_III-IV-Gene
Genes (31): ABCE1, ALDH1B1, ARMCX3, ATP5MG, CAMSAP3, CAPN5, COA6, CPLX2, CYCS, DGLUCY, DYNLL1, FGA, FNBP1, G3BP1, GNB4, GSTM3, ITIH4, KARS1, NQO1, PDCD6, PLXNB1, PRPS1, PTGES3, PTGR1, PTPRN, RHOB, SEC31A, SEMA4D, STAT1, TF, TIMM50

Column: BPA-31-e12996-s004.xlsx-Diff_proteins_MA__NFT_V-VI-Gene
Genes (37): ABHD14B, APP, ARPC4, ASAH1, BDH2, CAMKK2, CAPS, CFL2, COPS3, DLGAP3, DYNLL1, DYNLL2, FDXR, FLNC, GATM, GJA1, GMPPB, GNAI1, GSTM3, HCFC1, HMGB1, HSPB1, MYG1, NDUFS6, PDLIM5, PIN1, PTGR1, RAP1GAP2, SCFD1, SEMA4D, SERPINB1, SF3B3, SNTA1, SRI, TPP1, TRMT112, VTN

Column: BPA-31-e12996-s004.xlsx-Quantified_phosphoproteome-Gene
Genes (590): AAK1, ABI1, ABI2, ABLIM1, ABLIM2, ABLIM3, ACIN1, ACSS2, ACTB, ACTR3B, ADAM22, ADD1, ADD2, ADD3, AFDN, AGFG1, AHNAK2, AIFM1, AJM1, AKAP12, AKAP5, ALDOA, ALDOC, AMPH, ANK2, ANK3, ANKIB1, ANKRD13D, ANKRD24, ANKS1B, ANLN, AP3B2, APBA1, APEH, AQP4, ARAF, ARHGAP1, ARHGAP32, ARHGAP35, ARHGDIA, ARHGEF11, ARHGEF2, ARHGEF7, ARMC10, ARMH4, ASAP1, ASMTL, ATG4B, ATP1A1, ATP1A2, ATP1A3, ATP2B3, ATP5F1B, ATP8A1, ATP8A2, ATRX, BABAM1, BAD, BAG6, BAIAP2, BAIAP3, BASP1, BCKDHA, BCL2L13, BCLAF1, BEGAIN, BIN1, BORCS5, BRAF, BRSK1, BRSK2, BSN, BTN2A2, C2CD2L, CACNG3, CADPS, CAMK2A, CAMK2B, CAMK2D, CAMK2G, CAMK4, CAMKK1, CAMKK2, CAMSAP2, CAP2, CASKIN1, CBARP, CBX3, CCDC136, CCDC177, CCDC6, CCDC85A, CCDC92, CCM2, CCNY, CDC42EP4, CDH10, CDH9, CEND1, CEP170, CEP170B, CFL1, CFL2, CHGA, CHGB, CHMP7, CLDN11, CLEC2L, CLIP2, CLNS1A, CNKSR2, CNP, CNTNAP1, CPNE5, CPNE6, CRACDL, CRAMP1, CRMP1, CROCC, CRYAB, CSRP1, CTIF, CTNNA1, CTNNA2, CTNNB1, CTNND2, CTTN, CYB561, DAAM2, DBN1, DCAF6, DCLK1, DCTN1, DDX42, DDX46, DLG2, DLG4, DLGAP1, DLGAP2, DMD, DMTN, DMXL2, DNAJC5, DNAJC6, DNM1, DNM3, DNPH1, DPYSL2, DPYSL5, DST, DSTN, DTD1, DYNC1I1, DYNC1LI1, DYNC1LI2, DYRK1A, EBAG9, EEF1AKMT1, EEF1B2, EEF1D, EFR3B, EFTUD2, EHD2, EHD3, EIF2S2, EIF3C, EIF3J, EIF4B, EIF4ENIF1, EIF5B, ENO1, EPB41L1, EPB41L2, EPB41L3, EPN1, EPS15L1, ERICH4, ESYT1, FAM131B, FAM169A, FAM171A1, FAM171B, FBXO41, FEZ1, FGA, FGF12, FKBP15, FKBP1A, FMN2, FMNL2, FOXK1, FRMD4A, FRY, FTH1, FUNDC1, FXR2, G3BP1, G3BP2, GABBR2, GAP43, GAPDH, GATAD2B, GDA, GDAP1, GFAP, GGT7, GIT1, GNAO1, GNG10, GNG5, GNG7, GNL1, GPHN, GPM6A, GPM6B, GPR37L1, GPRIN1, GPS1, GRIPAP1, GRM5, GSK3B, GSTM3, GUCY1A1, HACD3, HBA1, HCN2, HDAC2, HDGF, HEPACAM, HMGCS1, HNRNPC, HNRNPD, HNRNPH2, HNRNPK, HNRNPU, HNRNPUL2, HSP90AA1, HSP90AB1, HSPA4L, HSPB1, HSPD1, HSPH1, HUWE1, INA, INPP5A, IQSEC1, IQSEC2, ISCU, JCAD, KBTBD11, KCNA2, KCNAB2, KCNQ2, KCTD12, KHSRP, KIAA1217, KIAA1549, KIAA1549L, KIAA1671, KIF1A, KIF21A, KIF2A, KLC2, L1CAM, LAMTOR1, LARP1, LGALSL, LMNA, LSM14A, LSP1, MACF1, MADD, MAG, MAP1A, MAP1B, MAP1S, MAP2, MAP2K2, MAP4, MAP6, MAP7D1, MAPK8IP3, MAPRE2, MAPT, MARCKS, MARCKSL1, MATR3, MBP, MCRIP1, MDH2, MECP2, METTL26, MFAP1, MFF, MGLL, MLF2, MPP2, MTFR1L, MTMR9, MTX3, MYEF2, MYH10, MYH11, MYH9, MYL12A, MYO18A, MYO5A, NAGK, NANS, NAP1L4, NAXD, NBEA, NCAM1, NDRG1, NDRG2, NECAB1, NECTIN1, NEFH, NEFL, NEFM, NFASC, NHERF1, NME2, NPDC1, NPM1, NPY, NPY1R, NRBP1, NSF, NSFL1C, NSMF, NUAK1, NUCKS1, NUCLEOLIN, NUFIP2, OCIAD1, OGA, OSBP, OSTF1, OXR1, PA2G4, PABPN1, PACS1, PACSIN1, PAFAH1B2, PAK1, PAK2, PAK4, PAK5, PALM, PCBP1, PCDH1, PCDH7, PCLO, PCM1, PCYT2, PDAP1, PDCD4, PDCD5, PDE1C, PDHA1, PDPK1, PEA15, PEX5L, PFDN4, PGAM1, PGBD5, PGK1, PGM1, PGM2L1, PGM3, PGRMC1, PHLDB1, PHPT1, PI4K2A, PI4KA, PIP5K1C, PKM, PKP4, PLCD3, PLCL2, PLEC, PLP1, PNN, POLE4, PPFIA2, PPHLN1, PPME1, PPP1R14A, PPP1R7, PPP3CA, PRCC, PRDX1, PRKACB, PRKAR1A, PRKAR2A, PRKAR2B, PRKCA, PRKCB, PRKCE, PRKCG, PRKRA, PRP4K, PRPSAP2, PRRT2, PRUNE2, PSD, PSD3, PSMA3, PSMA5, PSMD1, PSMD2, PTGES3, PTPRN2, PUM2, PURB, RAB3A, RABGEF1, RABL6, RAD23A, RAP1GAP, RAPGEF2, RBM14, RBM15, RBM25, RBMX, RCAN3, REPS1, RETREG2, RFTN1, RIMBP2, RIMS1, RIMS2, RMDN3, RPH3A, RPLP0, RPLP1, RRAGC, RTF1, RTN1, RTN3, RTN4, SCAMP2, SCAMP3, SCG2, SCN2A, SEC31A, SF1, SGIP1, SH3GL3, SH3GLB2, SHANK1, SHROOM2, SIPA1L1, SIRT2, SKIC2, SLC14A1, SLC24A2, SLC2A13, SLC4A10, SLC4A3, SLC4A4, SLC7A14, SLC8A2, SLC9A1, SLU7, SMARCA5, SNAP91, SNPH, SNRNP200, SNTA1, SNTB2, SNX1, SNX27, SNX30, SNX4, SORBS1, SORBS2, SORT1, SPARCL1, SPECC1L, SPP1, SPTAN1, SPTBN1, SPTBN2, SRCIN1, SRGAP3, SRRM1, SRRM2, SRSF10, SRSF11, SRSF2, SRSF6, SRSF9, SSB, SSRP1, STARD10, STAT1, STEAP2, STIP1, STK32C, STK39, STMN1, STMN2, STMN3, STRN3, STUB1, STX1A, STX1B, STX7, STXBP1, SUDS3, SV2A, SV2B, SYN1, SYN3, SYNGAP1, SYNM, SYNPO, SYNPO2, SYP, SYT2, SYT7, TAGLN2, TALDO1, TANC2, TAOK1, TBC1D1, TBC1D17, TBC1D5, TCEAL6, TESPA1, TEX2, TFPT, THRAP3, TIAM2, TJP1, TJP2, TLN2, TMEM163, TMEM94, TNIK, TOM1L2, TOMM22, TOMM70, TP53BP1, TPD52L2, TPI1, TPPP, TRA2B, TRAFD1, TRIM2, TRIM28, TRIM3, TTC7B, TTYH1, TUBA1B, TUBB4A, TXNL1, U2AF2, UBFD1, UBR4, UCHL1, UFD1, UFL1, USP24, USP5, USP7, USP8, VAMP2, VAMP4, VCL, VGF, VIM, VPS26A, VPS35, VPS50, VPS51, WASL, WDFY1, WDR17, WDR44, WDR7, WNK1, YAP1, YWHAB, ZC3H13, ZC3H18, ZFYVE19, ZYX

Column: BPA-31-e12996-s004.xlsx-Diff_p-sites_MA_NFT_I-II-Gene; BPA-31-e12996-s003.xlsx-Frontal_I-II_stage-Unnamed_2
Genes (79): AAK1, ABLIM1, ADD1, ADD2, ANK2, ARHGAP35, ARHGEF2, ASAP1, ATP1A1, ATP8A1, BAIAP3, BCKDHA, BCLAF1, CADPS, CAMK2B, CAMK2D, CCDC136, CCNY, CRMP1, CTNNA2, DBN1, DMD, DPYSL2, DTD1, EPB41L1, EPB41L2, EPB41L3, FEZ1, GAPDH, GATAD2B, GIT1, GNAO1, GPM6A, GPM6B, GRM5, HSPA4L, KBTBD11, KIAA1671, LMNA, MAP1A, MAP1B, MAPT, MARCKS, MATR3, MFAP1, MTMR9, NFASC, NPY1R, OSBP, PA2G4, PAK1, PCLO, PGK1, PGM1, PHPT1, PNN, PPHLN1, PRKCG, PSMA5, RPH3A, RPLP1, RTN3, RTN4, SCN2A, SGIP1, SLC7A14, SMARCA5, SORBS1, SPTBN1, SPTBN2, SRRM2, STK32C, STMN1, STMN2, SV2B, SYNPO, TJP1, TP53BP1, TXNL1

Column: BPA-31-e12996-s004.xlsx-Diff_p-sites_MA_NFT_III-IV-Gene; BPA-31-e12996-s003.xlsx-Frontal_III-IV_stage-Unnamed_2
Genes (90): ACIN1, ACTB, ADD1, AFDN, AGFG1, ANK2, ANKS1B, ANLN, ASAP1, ATP1A1, BCKDHA, BCLAF1, BSN, CAMK2B, CAP2, CBX3, CCDC92, CEP170B, CPNE6, CRMP1, CTIF, CTNNA2, DLGAP1, DMTN, DPYSL2, EPB41L1, FEZ1, GAP43, GFAP, GNAO1, GNG10, GPM6A, GRM5, HCN2, HEPACAM, HNRNPUL2, INA, IQSEC1, KIAA1549L, KIAA1671, L1CAM, LAMTOR1, LMNA, LSP1, MAP1B, MAP2, MAPT, MARCKS, MARCKSL1, MATR3, MTMR9, NEFM, NSFL1C, NUAK1, PCLO, PDCD4, PGK1, PGM1, PHPT1, PI4KA, PKM, PKP4, PNN, POLE4, PPHLN1, PRCC, PRKCG, PRRT2, PURB, RPLP0, RTN1, RTN3, RTN4, SEC31A, SGIP1, SHROOM2, SLC14A1, SLC4A10, SLC9A1, SLU7, SMARCA5, SPARCL1, SPTBN1, SRCIN1, SRRM2, STMN2, SYNGAP1, TOM1L2, VIM, WNK1

Column: BPA-31-e12996-s004.xlsx-Diff_p-sites_MA_NFT_V-VI-Gene; BPA-31-e12996-s003.xlsx-Frontal_V-VI_stage-Unnamed_2
Genes (79): AAK1, ADD2, AJM1, ALDOC, ARHGAP35, ARMH4, ASAP1, ATP1A1, ATP1A2, ATP1A3, ATP5F1B, ATP8A1, BCKDHA, BCLAF1, BSN, CAMK2A, CCDC136, CCDC92, CDH10, CEP170B, CPNE6, CTIF, CTNNA2, DDX46, DLG2, DLGAP1, DPYSL2, DYNC1I1, EEF1B2, EIF3J, EIF5B, EPB41L1, EPB41L2, EPB41L3, GAP43, GAPDH, GNAO1, GPS1, GRM5, HACD3, HCN2, IQSEC1, KCTD12, KIAA1671, L1CAM, LSP1, MAP1B, MAPT, MARCKS, MATR3, MFAP1, NUCKS1, PACSIN1, PGK1, PKP4, PLEC, PPHLN1, PPP1R7, PRKCG, PRRT2, PSD3, RTN4, SCN2A, SGIP1, SMARCA5, SNTB2, SPP1, SPTBN2, SRSF10, STMN1, STMN2, SYNPO, SYP, THRAP3, TP53BP1, TPI1, TRIM2, UFD1, WNK1

Column: BPA-31-e12996-s003.xlsx-Entorhinal_V-VI_stage-Unnamed_1
Caption: with altered levels of the total protein at stages V–VI (total phosphoproteins 118) (Table **S2**)  TABLE S2 Comparison of total dysregulated proteins and dysregulated phosphoproteins in the EC and FC  Click here for additional data file
Genes (7): BIN1, CNP, CRMP1, NANS, PLP1, SIRT2, SYNM

Column: BPA-31-e12996-s006.xlsx-Annotation-original_id
Caption: positive regulation of hydrolase activity, establishment of organelle localization, and actomyosin structure organization (Table **S5**)  TABLE S5 Annotation of GO terms for dysregulated (phospho)proteins in the FC at different stages of NFT pathology  Click here for additional data file
Genes (244): AAK1, ABCE1, ABHD14B, ABLIM1, ACIN1, ACTB, ADD1, ADD2, AFDN, AGFG1, AJM1, AKR1A1, ALDH1B1, ALDH4A1, ALDOC, ANK2, ANKS1B, ANLN, APBB1, APP, ARHGAP35, ARHGEF11, ARHGEF12, ARHGEF2, ARMCX3, ARMH4, ARPC1B, ARPC4, ASAH1, ASAP1, ATP1A1, ATP1A2, ATP1A3, ATP5F1B, ATP5MG, ATP8A1, BAIAP3, BCKDHA, BCLAF1, BDH2, BSN, CADPS, CAMK2A, CAMK2B, CAMK2D, CAMKK2, CAMSAP3, CAP2, CAPN5, CAPS, CBX3, CCDC136, CCDC92, CCNY, CDH10, CEP170B, CFL2, CIRBP, COA6, COPS3, CPLX2, CPNE6, CRMP1, CTIF, CTNNA2, CYCS, DBN1, DDX46, DGLUCY, DLG2, DLGAP1, DLGAP3, DMD, DMTN, DPYSL2, DTD1, DYNC1I1, DYNLL1, DYNLL2, EEF1B2, EIF3J, EIF5B, EPB41L1, EPB41L2, EPB41L3, EPHX2, FDXR, FEZ1, FGA, FLNC, FNBP1, G3BP1, G3BP2, GAP43, GAPDH, GATAD2B, GATM, GFAP, GIT1, GJA1, GMPPB, GNAI1, GNAO1, GNB4, GNG10, GPM6A, GPM6B, GPS1, GRM5, GSTM3, GSTO1, HACD3, HCFC1, HCN2, HEPACAM, HMGB1, HNRNPDL, HNRNPUL2, HSPA4L, HSPB1, INA, IQSEC1, ITIH4, KARS1, KBTBD11, KCTD12, KIAA1549L, KIAA1671, KRT2, L1CAM, LAMTOR1, LMNA, LSP1, MAP1A, MAP1B, MAP2, MAPT, MARCKS, MARCKSL1, MATR3, MFAP1, MTMR9, MYG1, MYH9, NDUFS6, NEDD4L, NEFM, NFASC, NPY1R, NQO1, NSFL1C, NUAK1, NUCKS1, OSBP, PA2G4, PACSIN1, PAK1, PCLO, PDCD4, PDCD6, PDLIM5, PGK1, PGM1, PHAF1, PHPT1, PI4KA, PIN1, PKM, PKP4, PLEC, PLPP3, PLXNB1, PNN, POLE4, PPHLN1, PPM1F, PPP1R7, PRCC, PRKCG, PRPS1, PRRT2, PSD3, PSMA5, PSMB3, PTGES3, PTGR1, PTPRN, PURB, RAP1GAP2, RHOB, RPH3A, RPLP0, RPLP1, RTN1, RTN3, RTN4, SCFD1, SCN2A, SEC31A, SEMA4D, SERPINB1, SF3B3, SGIP1, SHROOM2, SLC14A1, SLC4A10, SLC7A14, SLC9A1, SLU7, SMARCA5, SNTA1, SNTB2, SORBS1, SPARCL1, SPP1, SPTBN1, SPTBN2, SRCIN1, SRI, SRRM2, SRSF10, STAT1, STK32C, STMN1, STMN2, SV2B, SYNGAP1, SYNPO, SYP, TF, THRAP3, TIMM50, TJP1, TOM1L2, TP53BP1, TPI1, TPP1, TRIM2, TRMT112, TXNL1, UFD1, VIM, VTN, WNK1

Column: BPA-31-e12996-s006.xlsx-Annotation-Gene_Symbol
Genes (245): AAK1, ABCE1, ABHD14B, ABLIM1, ACIN1, ACTB, ADD1, ADD2, AFDN, AGFG1, AJM1, AKR1A1, ALDH1B1, ALDH4A1, ALDOC, ANK2, ANKS1B, ANLN, APBB1, APP, ARHGAP35, ARHGEF11, ARHGEF12, ARHGEF2, ARMCX3, ARMH4, ARPC1B, ARPC4, ASAH1, ASAP1, ATP1A1, ATP1A2, ATP1A3, ATP5F1B, ATP5MG, ATP8A1, BAIAP3, BCKDHA, BCLAF1, BDH2, BSN, CADPS, CAMK2A, CAMK2B, CAMK2D, CAMKK2, CAMSAP3, CAP2, CAPN5, CAPS, CBX3, CCDC136, CCDC92, CCNY, CDH10, CEP170B, CFL2, CIRBP, COA6, COPS3, CPLX2, CPNE6, CRMP1, CTIF, CTNNA2, CYCS, DBN1, DDX46, DGLUCY, DLG2, DLGAP1, DLGAP3, DMD, DMTN, DPYSL2, DTD1, DYNC1I1, DYNLL1, DYNLL2, EEF1B2, EIF3J, EIF5B, EPB41L1, EPB41L2, EPB41L3, EPHX2, FDXR, FEZ1, FGA, FLNC, FNBP1, G3BP1, G3BP2, GAP43, GAPDH, GATAD2B, GATM, GFAP, GIT1, GJA1, GMPPB, GNAI1, GNAO1, GNB4, GNG10, GPM6A, GPM6B, GPS1, GRM5, GSTM3, GSTO1, HACD3, HCFC1, HCN2, HEPACAM, HMGB1, HNRNPDL, HNRNPUL2, HSPA4L, HSPB1, INA, IQSEC1, ITIH4, KARS1, KBTBD11, KCTD12, KIAA1549L, KIAA1671, KRT2, L1CAM, LAMTOR1, LMNA, LSP1, MAP1A, MAP1B, MAP2, MAPT, MARCKS, MARCKSL1, MASP2, MATR3, MFAP1, MTMR9, MYG1, MYH9, NDUFS6, NEDD4L, NEFM, NFASC, NPY1R, NQO1, NSFL1C, NUAK1, NUCKS1, OSBP, PA2G4, PACSIN1, PAK1, PCLO, PDCD4, PDCD6, PDLIM5, PGK1, PGM1, PHAF1, PHPT1, PI4KA, PIN1, PKM, PKP4, PLEC, PLPP3, PLXNB1, PNN, POLE4, PPHLN1, PPM1F, PPP1R7, PRCC, PRKCG, PRPS1, PRRT2, PSD3, PSMA5, PSMB3, PTGES3, PTGR1, PTPRN, PURB, RAP1GAP2, RHOB, RPH3A, RPLP0, RPLP1, RTN1, RTN3, RTN4, SCFD1, SCN2A, SEC31A, SEMA4D, SERPINB1, SF3B3, SGIP1, SHROOM2, SLC14A1, SLC4A10, SLC7A14, SLC9A1, SLU7, SMARCA5, SNTA1, SNTB2, SORBS1, SPARCL1, SPP1, SPTBN1, SPTBN2, SRCIN1, SRI, SRRM2, SRSF10, STAT1, STK32C, STMN1, STMN2, SV2B, SYNGAP1, SYNPO, SYP, TF, THRAP3, TIMM50, TJP1, TOM1L2, TP53BP1, TPI1, TPP1, TRIM2, TRMT112, TXNL1, UFD1, VIM, VTN, WNK1

Column: BPA-31-e12996.nxml--Unnamed_0
Caption: in the EC and FC at different stages of NFT are summarized in Table **4**  Dysregulated phosphorylation of kinases, proteins linked to DNA or protein deacetylation, proteins linked to gene transcription and protein synthesis, heat‐shock proteins, members of the ubiquitin‐proteasome system (UPS), and proteins involved in energy metabolism in the entorhinal cortex (EC) and frontal cortex area 8 (FC) at different stages of NFT pathology (stages I–II, III–IV and V–VI of Braak) compared with middle‐aged individualsKinasesDCLK1PRKAR2BBRSK1BRSK2PACSIN1SRCIN1GSK3ACAMK2ACAMK2BPAK1AKAP‐12AAK1CAMK4MAST1PRKCGPRKCEPRKAB2PRKRAWNK1CAMK2DSTK32CNUAK1MINK1MAGI2Proteins linked to DNA or protein deacetylationTERF2IPHDAC2SUDS3SIRT2FGF12TP53BP1Proteins linked to gene transcription and protein synthesisRPLP1RPLP0CTIFRNPS1PMLC6orf203: MTRES1EIF3JEIF5EIF4BEEF1B2SRRM1SRRM2SRSF6SRSF10MATR3SMARCA5GATAD2BMFAP1SLU7HNRNPUL2YAP1GNL1NUCKS1PURBBCLAF1ATRXPOLE4HRNPH2HRNPCACIN1Heat‐shock proteinsHSP90AB1HSPA12ADNAJA4HSPB1CDC37HSPA4LHSP90AA1Members of the ubiquitin proteasome systemUCHL1UBR4USP24UB2OTRIM2PSMA5UFD1LEnergy metabolismTALDO1PGM2L1GAPDHATP5BPGM1PGM3MDH1MTFR1LMDAH1PGK1BCKDHAALDOCPKMTPI1
Genes (82): AAK1, ACIN1, ALDOC, ATP5F1B, ATRX, BCKDHA, BCLAF1, BRSK1, BRSK2, CAMK2A, CAMK2B, CAMK2D, CAMK4, CDC37, CTIF, DCLK1, DNAJA4, EEF1B2, EIF3J, EIF4B, EIF5, FGF12, GAPDH, GATAD2B, GNL1, GSK3A, HDAC2, HNRNPUL2, HSP90AA1, HSP90AB1, HSPA12A, HSPA4L, HSPB1, MAGI2, MAST1, MATR3, MDH1, MFAP1, MINK1, MTFR1L, NUAK1, NUCKS1, PACSIN1, PAK1, PGK1, PGM1, PGM2L1, PGM3, PKM, PML, POLE4, PRKAB2, PRKAR2B, PRKCE, PRKCG, PRKRA, PSMA5, PURB, RNPS1, RPLP0, RPLP1, SIRT2, SLU7, SMARCA5, SRCIN1, SRRM1, SRRM2, SRSF10, SRSF6, STK32C, SUDS3, TALDO1, TERF2IP, TP53BP1, TPI1, TRIM2, UBR4, UCHL1, UFD1, USP24, WNK1, YAP1

Column: BPA-31-e12996-s005.xlsx-Annotation-original_id
Caption: cellular response to external stimuli, microtubule cytoskeleton organization, and regulation of cell morphogenesis (Table **S3**)  TABLE S3 Annotation of GO terms for dysregulated (phospho)proteins in the EC at different stages of NFT pathology  Click here for additional data file
Genes (429): AAK1, AASDHPPT, ABCA2, ABI2, ABLIM2, ABRACL, ACADM, ACOT1, ACSS1, ACTB, ACTC1, ACTN2, ACTR1A, ADAM22, ADD1, ADD2, ADD3, AFG3L2, AGRN, AGT, AJM1, AK3, AKAP12, ALDH1L1, AMPH, ANK2, ANK3, ANKMY2, ANKRD13D, ANXA1, ANXA5, AP1G1, AP1M1, AP2S1, APLP1, APP, ARHGAP1, ARHGAP39, ARHGEF2, ARHGEF7, ASAH1, ASMTL, ATAD3A, ATL3, ATP1A1, ATP1A2, ATP1A3, ATP5F1B, ATP5F1C, ATP5MK, ATP6V1G2, ATP8A1, ATRX, BAD, BAG6, BCAM, BCAS1, BCL2L13, BIN1, BLVRB, BRSK1, BRSK2, BSN, C1orf198, C2CD5, CACNA2D1, CACNG3, CALB1, CALD1, CAMK2A, CAMK2B, CAMK2G, CAMK4, CAMSAP1, CAP2, CARMIL2, CARNS1, CAVIN1, CAVIN2, CAVIN3, CBR1, CCDC6, CCM2, CCNY, CDC37, CEND1, CEP170B, CFL2, CHDH, CHGA, CIRBP, CLIC1, CLPP, CLU, CMAS, CNN1, CNP, CNRIP1, CNTN2, COL14A1, COL18A1, COL1A2, COL4A1, COL4A2, COL6A1, COL6A2, COL6A3, CORO2B, COX4I1, COX6C, COX7A2, CPPED1, CRMP1, CSNK1E, CTIF, CTNNA1, CTNNA2, CTNND2, CTSD, CTTN, CYB5R2, CYRIB, DCLK1, DLGAP1, DMTN, DMXL2, DNAJA4, DNAJC6, DOCK4, DPYSL2, DPYSL4, DPYSL5, DST, DTD1, DYNC1I1, DYNC1LI1, DYNC1LI2, DYNLL1, EHD2, EIF3D, EIF4B, EIF4G3, EIF5, EIF5A, ELFN2, ELOB, ELOC, ENPP6, EPB41L1, EPB41L2, EPB41L3, EPDR1, EPS15L1, ERMN, FABP3, FAM169A, FGA, FGB, FGF12, FGG, FKBP1B, FMNL2, FSCN1, GAMT, GAP43, GAPDH, GBA1, GCLC, GDA, GGA1, GGA3, GGT7, GJA1, GNAI1, GNL1, GRM5, GSK3A, GSTM3, H4C1, HACD3, HBA1, HBD, HDAC11, HDAC2, HDGF, HDHD3, HDLBP, HEBP1, HNRNPC, HNRNPH2, HNRNPLL, HNRNPU, HSD17B4, HSP90AA1, HSP90AB1, HSPA12A, HSPA4, HSPB1, HSPB8, HSPG2, IQSEC1, IRGQ, ITSN1, KCNAB2, KCTD12, KIAA1549L, KIF21A, L1CAM, LAMA5, LAMB2, LDHA, LGALS1, LMNA, LMNB1, LPP, LRRC4B, LSP1, MACROD1, MAGI2, MAP1A, MAP1B, MAP1S, MAP2, MAP4, MAP6D1, MAP7D1, MAPT, MAST1, MBP, MDH1, MECP2, MFGE8, MFN2, MINK1, MIOS, MMAB, MOG, MPP2, MSI2, MSRA, MT-CO2, MTCH1, MTFR1L, MTRES1, MVP, MYH9, MYL12A, MYO1D, MYO6, NANS, NCAPD3, NCEH1, NDRG1, NDUFA2, NDUFB11, NDUFB8, NDUFB9, NECTIN1, NEFH, NEFM, NES, NFASC, NID2, NNT, NUCKS1, OCIAD1, OGA, OMG, OSBP, OSTF1, PACS1, PACSIN1, PAK1, PALM, PALM2AKAP2, PCLO, PCYT2, PDE1B, PDE1C, PDLIM3, PEA15, PEX19, PEX5L, PGM1, PGM2L1, PGM3, PHF24, PI4K2A, PIP4K2C, PITPNM3, PLCL2, PLEC, PLP1, PML, PPFIA2, PPP2R5C, PPT1, PRKAA1, PRKAB2, PRKAR1B, PRKAR2A, PRKAR2B, PRKCB, PRKCE, PRKCG, PRKRA, PRODH, PRRT2, PSD, PSMB9, PTGES2, PTGES3, PTPRF, RAB11FIP5, RABL6, RALGAPB, RCAN3, REEP5, RHEB, RHOG, RIMS1, RNASE1, RNPS1, RPA1, RPH3A, RPLP0, RPLP1, RPS2, RPS3A, RRAGC, RTN3, RTN4, RUSF1, SAA1, SAMHD1, SARNP, SCN2A, SCYL1, SEC16A, SEC31A, SEH1L, SEPTIN4, SEPTIN9, SERPINF1, SF3B2, SGIP1, SGTA, SGTB, SHANK1, SIRT2, SLC25A11, SLC25A12, SLC25A3, SLC44A1, SLC4A4, SLC6A17, SMS, SNCB, SNCG, SNTA1, SPARCL1, SPTB, SPTBN1, SPTBN4, SQSTM1, SRCIN1, SRPK2, SRRM1, SRRM2, SRSF3, SRSF6, SRSF7, STMN1, STRN3, STXBP1, SUDS3, SV2A, SYN1, SYN3, SYNM, SYNPO2, TAGLN2, TALDO1, TBC1D1, TBCC, TERF2IP, TH, THY1, TJP1, TJP2, TMED10, TMEM233, TMSB4X, TNR, TP53BP1, TPD52L2, TPI1, TPM1, TPP1, TPPP, TRIM2, TSC2, TTC9C, TTLL12, TUBA1B, TUBB4A, TUBGCP3, TXN, UBE2O, UBE2Z, UBR4, UCHL1, USP24, VAMP1, VCL, VDAC1, VDAC2, VPS53, VTN, VWF, WDR13, WDR7, WDR77, WIPF3, YAP1, YBX1, YWHAH, YWHAZ, ZYX

Column: BPA-31-e12996-s005.xlsx-Annotation-Gene_Symbol
Genes (428): AAK1, AASDHPPT, ABCA2, ABI2, ABLIM2, ABRACL, ACADM, ACOT1, ACSS1, ACTB, ACTC1, ACTN2, ACTR1A, ADAM22, ADD1, ADD2, ADD3, AFG3L2, AGRN, AGT, AJM1, AK3, AKAP12, ALDH1L1, AMPH, ANK2, ANK3, ANKMY2, ANKRD13D, ANXA1, ANXA5, AP1G1, AP1M1, AP2S1, APLP1, APP, ARHGAP1, ARHGAP39, ARHGEF2, ARHGEF7, ASAH1, ASMTL, ATAD3A, ATL3, ATP1A1, ATP1A2, ATP1A3, ATP5F1B, ATP5F1C, ATP5MK, ATP6V1G2, ATP8A1, ATRX, BAD, BAG6, BCAM, BCAS1, BCL2L13, BIN1, BLVRB, BRSK1, BRSK2, BSN, C1orf198, C2CD5, CACNA2D1, CACNG3, CALB1, CALD1, CAMK2A, CAMK2B, CAMK2G, CAMK4, CAMSAP1, CAP2, CARMIL2, CARNS1, CAVIN1, CAVIN2, CAVIN3, CBR1, CCDC6, CCM2, CCNY, CDC37, CEND1, CEP170B, CFL2, CHDH, CHGA, CIRBP, CLIC1, CLPP, CLU, CMAS, CNN1, CNP, CNRIP1, CNTN2, COL14A1, COL18A1, COL1A2, COL4A1, COL4A2, COL6A1, COL6A2, COL6A3, CORO2B, COX4I1, COX6C, COX7A2, CPPED1, CRMP1, CSNK1E, CTIF, CTNNA1, CTNNA2, CTNND2, CTSD, CTTN, CYB5R2, CYRIB, DCLK1, DLGAP1, DMTN, DMXL2, DNAJA4, DNAJC6, DOCK4, DPYSL2, DPYSL4, DPYSL5, DST, DTD1, DYNC1I1, DYNC1LI1, DYNC1LI2, DYNLL1, EHD2, EIF3D, EIF4B, EIF4G3, EIF5, EIF5A, ELFN2, ELOB, ELOC, ENPP6, EPB41L1, EPB41L2, EPB41L3, EPDR1, EPS15L1, ERMN, FABP3, FAM169A, FGA, FGB, FGF12, FGG, FKBP1B, FMNL2, FSCN1, GAMT, GAP43, GAPDH, GBA1, GCLC, GDA, GGA1, GGA3, GGT7, GJA1, GNAI1, GNL1, GRM5, GSK3A, GSTM3, H4C1, HACD3, HBA1, HBD, HDAC11, HDAC2, HDGF, HDHD3, HDLBP, HEBP1, HNRNPC, HNRNPH2, HNRNPLL, HNRNPU, HSD17B4, HSP90AA1, HSP90AB1, HSPA12A, HSPA4, HSPB1, HSPB8, HSPG2, IQSEC1, IRGQ, ITSN1, KCNAB2, KCTD12, KIAA1549L, KIF21A, L1CAM, LAMA5, LAMB2, LDHA, LGALS1, LMNA, LMNB1, LPP, LRRC4B, LSP1, MACROD1, MAGI2, MAP1A, MAP1B, MAP1S, MAP2, MAP4, MAP6D1, MAP7D1, MAPT, MAST1, MBP, MDH1, MECP2, MFGE8, MFN2, MINK1, MIOS, MMAB, MOG, MPP2, MSI2, MSRA, MTCH1, MTFR1L, MTRES1, MVP, MYH9, MYL12A, MYO1D, MYO6, NANS, NCAPD3, NCEH1, NDRG1, NDUFA2, NDUFB11, NDUFB8, NDUFB9, NECTIN1, NEFH, NEFM, NES, NFASC, NID2, NNT, NUCKS1, OCIAD1, OGA, OMG, OSBP, OSTF1, PACS1, PACSIN1, PAK1, PALM, PALM2AKAP2, PCLO, PCYT2, PDE1B, PDE1C, PDLIM3, PEA15, PEX19, PEX5L, PGM1, PGM2L1, PGM3, PHF24, PI4K2A, PIP4K2C, PITPNM3, PLCL2, PLEC, PLP1, PML, PPFIA2, PPP2R5C, PPT1, PRKAA1, PRKAB2, PRKAR1B, PRKAR2A, PRKAR2B, PRKCB, PRKCE, PRKCG, PRKRA, PRODH, PRRT2, PSD, PSMB9, PTGES2, PTGES3, PTPRF, RAB11FIP5, RABL6, RALGAPB, RCAN3, REEP5, RHEB, RHOG, RIMS1, RNASE1, RNPS1, RPA1, RPH3A, RPLP0, RPLP1, RPS2, RPS3A, RRAGC, RTN3, RTN4, RUSF1, SAA1, SAMHD1, SARNP, SCN2A, SCYL1, SEC16A, SEC31A, SEH1L, SEPTIN4, SEPTIN9, SERPINF1, SF3B2, SGIP1, SGTA, SGTB, SHANK1, SIRT2, SLC25A11, SLC25A12, SLC25A3, SLC44A1, SLC4A4, SLC6A17, SMS, SNCB, SNCG, SNTA1, SPARCL1, SPTB, SPTBN1, SPTBN4, SQSTM1, SRCIN1, SRPK2, SRRM1, SRRM2, SRSF3, SRSF6, SRSF7, STMN1, STRN3, STXBP1, SUDS3, SV2A, SYN1, SYN3, SYNM, SYNPO2, TAGLN2, TALDO1, TBC1D1, TBCC, TERF2IP, TH, THY1, TJP1, TJP2, TMED10, TMEM233, TMSB4X, TNR, TP53BP1, TPD52L2, TPI1, TPM1, TPP1, TPPP, TRIM2, TSC2, TTC9C, TTLL12, TUBA1B, TUBB4A, TUBGCP3, TXN, UBE2O, UBE2Z, UBR4, UCHL1, USP24, VAMP1, VCL, VDAC1, VDAC2, VPS53, VTN, VWF, WDR13, WDR7, WDR77, WIPF3, YAP1, YBX1, YWHAH, YWHAZ, ZYX
